Gene lists read by software from the paper's tables and supplementary files (Rummagene). Names were converted to human gene symbols, whatever the organism studied; row order is not kept.

Genes (19): ACVR1C APOC3 CDH5 FXR2 HPS3 INHBE INSR JADE2 LY6G6C MAD1L1 NOL4L PDE3B PIGZ SHBG SLC30A10 STC2 XAB2 XKR7 ZNF404
Column: 13059_2025_3518_MOESM1_ESM.xlsx-Table_S5-Unnamed_1

Genes (22): ACVR1C APOC3 CDH5 FXR2 GPT INHBE INSR JADE2 LUZP1 LY6G6C MAD1L1 MTBP NOL4L PDE3B SHBG SLC29A2 SLC30A10 STC2 TCP11L2 XAB2 XKR7 ZNF404
Column: 13059_2025_3518_MOESM1_ESM.xlsx-Table_S9-Unnamed_1

Genes (14): APOB FNIP1 G6PC1 GPT HSPG2 IGFALS INSR LDLR MC4R MYCBP2 PDE3B PPARG SLC30A10 SMAD6
Column: 13059_2025_3518_MOESM1_ESM.xlsx-Table_S10-Unnamed_1

Genes (30): ADH1B APOE CHUK COBLL1 COL13A1 CWF19L1 ENPP1 ERLIN1 FDFT1 FTO GCKR GPAM HSD17B13 IFNL4 INSR IRS1 LMBRD1 LPIN1 LYPLAL1 MERTK MTARC1 MTTP PNPLA2 PNPLA3 PYGO1 SLC39A8 SREBF1 TM6SF2 TOR1B TRIB1
Column: 13059_2025_3518_MOESM1_ESM.xlsx-Table_S17-Unnamed_1; 13059_2025_3518_MOESM1_ESM.xlsx-Table_S18-Unnamed_1

Genes (20): ACVR1C APOC3 FXR2 GPT INHBE INSR JADE2 LUZP1 LY6G6C MAD1L1 MTBP NOL4L PDE3B SHBG SLC29A2 SLC30A10 STC2 TCP11L2 XKR7 ZNF404
Column: 13059_2025_3518_MOESM1_ESM.xlsx-Table_S19-Unnamed_1

Genes (13): APOB FNIP1 G6PC1 GPT HSPG2 IGFALS INSR LDLR MC4R PDE3B PPARG SLC30A10 SMAD6
Column: 13059_2025_3518_MOESM1_ESM.xlsx-Table_S20-Unnamed_1

Genes (25): ACVR1C APOB APOC3 FNIP1 FXR2 G6PC1 GPT HSPG2 IGFALS INHBE INSR JADE2 LDLR LY6G6C MAD1L1 MC4R NOL4L PDE3B PPARG SHBG SLC30A10 SMAD6 STC2 XKR7 ZNF404
Column: 13059_2025_3518_MOESM1_ESM.xlsx-Table_S21-Unnamed_1

Genes (24): ACVR1C APOB APOC3 FNIP1 FXR2 G6PC1 HSPG2 IGFALS INHBE INSR JADE2 LDLR LY6G6C MAD1L1 MC4R NOL4L PDE3B PPARG SHBG SLC30A10 SMAD6 STC2 XKR7 ZNF404
Column: 13059_2025_3518_MOESM1_ESM.xlsx-Table_S22-Unnamed_1

Genes (17): ACVR1C APOC3 CDH5 FXR2 INHBE INSR JADE2 LY6G6C MAD1L1 NOL4L PDE3B SHBG SLC30A10 STC2 XAB2 XKR7 ZNF404
Column: 13059_2025_3518_MOESM1_ESM.xlsx-Table_S23-Unnamed_1

Genes (27): ACVR1C APOB APOC3 CDH5 FNIP1 FXR2 G6PC1 HSPG2 IGFALS INHBE INSR JADE2 LDLR LY6G6C MAD1L1 MC4R MYCBP2 NOL4L PDE3B PPARG SHBG SLC30A10 SMAD6 STC2 XAB2 XKR7 ZNF404
Column: 13059_2025_3518_MOESM1_ESM.xlsx-Table_S24-Unnamed_1

Paper: PMC11892324
